Source: Rummagene, which extracts columns of genes from supplementary tables. Genes are given as human symbols even where the study used another organism, and not in the table's order.

Genes (28): CD1E ART1 ANTXR1 HECW1 FAXC KLHDC4 ABTB3 OSBPL2 GRID2 RYR2 SMARCAL1 HECW2 EPHB2 TCF25 ZSWIM2 INPP5D AOC2 ADCYAP1R1 AFG2A RPS9 PSME3 ARFIP1 GRHL2 KIT VARS2 ANKRD28 NCKAP5 LAMA5
Column: 12864_2024_9993_MOESM1_ESM.docx-0-G_name

Paper: PMC10795378
